Paper: PMC7595618
Source: Rummagene, which extracts columns of genes from supplementary tables. Genes are given as human symbols even where the study used another organism, and not in the table's order.

Column: ppat.1008660.s007.xlsx-Feuil1-S2_Table
Caption: of cells. The data sets of these two differential expression analyses are presented in **S2 Table**  S2A Table: Differential expression of genes in bystander versus naïve cells (Experiment 2). S2B Table: Differential expression of genes in infected versus bystander cells (Experiment 2).(XLSX)  Click here for additional data file
Genes (472): ABI3BP ABLIM1 ABRACL ACAN ACTA2 ACTG2 ACTN1 ACVR1 ADAM12 ADAM19 ADGRG1 ADSS2 AEN AHNAK AIF1L AK1 ALAS1 ALDH18A1 ALDOC ALG5 AMOTL2 ANKRD10 ANKRD37 ANLN ANO6 APOE ARID5B ATP13A3 ATP5IF1 ATP5PB ATP5PF ATP6V1H B2M BAZ1A BBX BCAR1 BCL2L11 BGLAP BGN BHLHE40 BLOC1S2 BMP4 BNC1 BNIP3 C10orf90 C11orf24 C1orf52 CA9 CADM1 CAV1 CAV2 CCN1 CCN2 CCN4 CCND1 CCT4 CD59 CDK8 CDKN2C CDO1 CDON CEMIP2 CKAP4 CLCF1 CLU COL11A1 COL12A1 COL1A1 COL1A2 COL2A1 COL3A1 COL5A1 COL5A2 COL8A1 COL8A2 COX4I1 COX7A1 COX7A2 CPNE2 CRABP2 CRLF3 CRYAB CRYL1 CSRP1 CST6 CTNNB1 CTSD CUTA CYCS CYP1B1 CYP26B1 CYRIB DBI DCXR DDOST DDX41 DDX60 DEK DHRS7 DKK1 DLC1 DNAJB4 DNAJB9 DNAJC25 DPP4 DSE DUS4L ECRG4 EDIL3 EDN1 EEF1A1 EEF1D EFEMP1 EFEMP2 EGLN1 EGR1 EIF1AD EIF3E EIF3G EIF3H EIF3K EIF3L EIF4A2 EIF4B ELK3 ELL2 ELOVL4 EMD EPS8 ETS1 ETV5 FADS1 FAIM FAM162A FAM180A FAM20C FAS FBXO2 FDFT1 FGF7 FLNB FN1 FOS FOXP4 FRMD6 FST FSTL3 FTL FXYD6 FZD2 GADD45B GDNF GFPT2 GLI3 GLO1 GLRX GM2A GNL3 GOLIM4 GOLT1B GORAB GPATCH4 GPNMB GSTM3 GTF2F1 GTF2H1 HAGH HAPLN1 HAPLN3 HAS2 HAUS3 HBEGF HIP1 HMGB2 HP1BP3 HSP90AB1 HSPH1 HYCC1 IBTK ICAM1 IFI30 IFI6 IFIH1 IFRD1 IL18BP IL33 IMPDH2 INHBA INSIG1 IQCJ-SCHIP1 IRF3 IRX2 IRX3 ISG20 ITGA5 ITM2C KARS1 KCTD10 KIAA1217 KIF5B KLF5 KRTCAP2 LGALS3 LIF LIMCH1 LIN7B LMCD1 LOX LPCAT2 LRIG1 LRRC8C LSM8 LSP1 LTBP1 LUM MACF1 MAL MALL MAOA MAP1B MAP7D1 MAPK8 MARCHF3 MATN2 MEDAG MEF2C MEI4 MET MGST1 MICOS10 MICOS13 MMD MRPL36 MRPS31 MSN MT-ND3 MT-ND4L MT2A MYBL1 MYH9 MYLIP MYLK MYO1E MZT1 NAA38 NAP1L1 NAV3 NCBP2 NDP NDUFAF4 NDUFB2 NDUFS5 NEK7 NEXN NF2 NFIB NFKBIA NGF NIPAL1 NOP53 NOP58 NPNT NR4A2 NRBF2 NRP2 NSMCE1 NUAK1 NUDC NUDCD1 NUDT2 NUDT4 OCIAD2 OGFRL1 OLFM1 PA2G4 PALLD PCSK1 PDE4B PDGFRA PDLIM5 PDPN PDZRN3 PERP PFKFB3 PHAX PHF20L1 PICALM PID1 PIK3R1 PINX1 PLA2G7 PLAU PLAUR PLCD1 PLEKHA2 PLK2 PLOD2 PLS3 PMEPA1 PNP PNPLA2 PNPLA8 PPP1R15B PPP1R1B PPP1R3C PRDX4 PRDX6 PRELP PRPF38B PRXL2B PTGDR PTGES PTGS2 PTHLH PTK7 PTMA PTPN12 PTRHD1 RACK1 RAI14 RALA RASL11A RBMS1 RCAN1 RDH10 REL RESF1 RGS2 RIC1 RIGI RNF6 RPL10A RPL11 RPL14 RPL15 RPL23 RPL27 RPL27A RPL28 RPL3 RPL31 RPL32 RPL35 RPL5 RPL7A RPL9 RPS14 RPS15 RPS15A RPS16 RPS17 RPS18 RPS19 RPS23 RPS27 RPS27A RPS3 RPS4X RPS5 RPS6 RPS6KC1 RPS7 RPS8 RPS9 S100A13 S100A2 S100A4 S100A6 SACS SCARB1 SCG5 SCRG1 SDC4 SEC24D SEMA3C SERPINE1 SERTAD4 SH3BP5L SHISA2 SIX1 SKIL SLC1A1 SLC20A1 SLC25A16 SLC38A2 SLC4A7 SMC5 SMG7 SNAI1 SNAI2 SNRNP40 SNRNP48 SNRPG SNX10 SNX16 SOD2 SOX9 SPHK1 SPOP SPTLC3 SRM SRPX2 SRSF11 SRSF7 SSBP2 SSR4 SSX2IP STAM2 STARD13 STC2 STK38L STX7 STXBP6 SYNC SYNE1 SYNE2 SYTL4 TCF4 TCF7L2 TCIRG1 TENT5A TF TFAP2C TFPI2 TFRC TGFB2 TGFBR3 TGIF2-RAB5IF THBS1 THBS2 THRAP3 TIMM8A TKT TM4SF18 TMA7 TMEM106C TMEM218 TMEM41B TMEM47 TMF1 TMSB10 TNFSF10 TNNI2 TPM2 TRPS1 TSC22D3 TSPAN13 TSTD1 TUBA1C TUBA4A TWF1 TXNRD1 UBA52 UBE2J1 UBE2S UGCG UGDH UQCC2 UQCRQ USP6NL VCAN VEGFA VPS37A WDR70 WNK1 WNT9A YIF1B YRDC ZBTB16 ZFHX3 ZNF395 ZNFX1

Column: ppat.1008660.s007.xlsx-Feuil1-Unnamed_4
Genes (465): ABCF1 ABI3BP ACLY ACOT7 ACTA2 ACTB ACTN1 ADAM12 ADAM19 ADGRG1 ADM ADRM1 AIP AKIP1 AKT1S1 ALAS1 ALCAM AMOTL2 ANKRD12 ANKRD37 ANP32E ANTXR1 ANXA2 AP2S1 APBB1IP APOE ARHGAP5 ARID5B ATOSB ATOX1 ATP1B1 ATP2B1 B2M BCL2L11 BDP1 BGN BHLHE40 BMP4 BNIP3 BRD2 C10orf90 C12orf57 C19orf53 C1orf52 CA9 CAB39 CADM1 CALD1 CALU CAMK2D CAMSAP2 CAPG CARD19 CASTOR1 CAV2 CAVIN1 CAVIN3 CBLB CCAR1 CCN2 CCN4 CCNG2 CCT3 CD59 CDO1 CDON CHMP4C CHST11 CILP2 CKAP4 CKB CLIC3 CLU COA3 COL12A1 COL16A1 COL1A1 COL1A2 COL2A1 COL3A1 COL5A1 COL5A2 COLGALT1 CORO1C CRABP2 CRYAB CSF1 CSRP1 CTNNAL1 CTSD CWC22 CYBRD1 CYP1B1 CYP26B1 DAB2 DAG1 DAPK3 DBI DBNL DDIT4 DDX56 DDX60 DEK DKK1 DLST DNAJB1 DNAJB9 DPF2 DPP4 DPYSL3 DUSP1 DUSP6 ECE1 ECRG4 EDIL3 EDN1 EDNRA EEF1A1 EGR1 EIF4A1 ELF1 ELL2 ELOVL4 EMP1 EMP3 ENTPD3 ENTREP3 EPS8 ERAL1 EXOSC4 FABP3 FADS1 FAP FAS FBXW12 FDPS FIBP FLAD1 FN1 FNBP1 FOS FOXP4 FRMD6 FST FSTL1 FSTL3 FXYD5 FXYD6 GADD45B GADD45GIP1 GALK1 GDNF GLO1 GLRX GM2A GMPPA GOLIM4 GOLPH3L GORAB GPATCH4 GPNMB GSDMD GSTM3 GTF2F1 H1-2 HAPLN1 HAPLN3 HAS2 HDGF HERPUD1 HINT2 HIP1 HMOX1 HSP90B1 HSPA1A HSPA4L HSPB1 HSPBP1 HSPH1 ICAM1 IDH2 IFI6 IFRD1 IL17B IL18BP ILK IMPDH1 INHBA INSIG1 IRAK4 IRX3 ITGA5 ITGA6 ITM2C JCAD JOSD2 KANK2 KCTD10 KCTD9 KLF5 KMT2B KRT10 LAMA2 LGALS1 LGALS3 LIF LIMCH1 LMCD1 LMNA LOX LSM4 LTBP1 LUM LYPLA2 MACF1 MAGIX MAL MANF MAOA MATN2 MCL1 MEDAG MET MGST1 MRPL27 MRPL51 MRPS11 MRPS34 MT-ATP6 MT-CO1 MT-CO2 MT-CO3 MT-CYB MT-ND4 MT-ND4L MT-ND5 MT2A MVB12A MVD MVP MYC MYH9 MYL9 MYLK MYO1C MYO6 NAA10 NAA20 NANS NCKAP1 NEDD4L NEDD9 NEK7 NF1 NF2 NFIC NFKBIA NFKBIB NGEF NGF NHERF2 NINJ1 NIPAL1 NKAPD1 NOP10 NOP53 NPNT NR4A1 NR4A2 NRP2 NUAK1 NUDT4 OCIAD2 OGFRL1 OGN OLFM1 OMD OSTC OTUB1 OXR1 P4HB PA2G4 PAFAH1B3 PALLD PAM PDE4B PDK3 PDLIM4 PDPN PERP PES1 PFDN6 PFKFB3 PFKP PFN1 PGP PHF5A PHLDB2 PID1 PIK3R1 PLA2G7 PLAU PLAUR PLIN3 PLOD2 POLR2A POSTN PPFIBP1 PPIC PPIH PPP1R2 PPP3CA PPP4R2 PRAF2 PRELP PRKAR1A PRKCI PRXL2B PSENEN PSMA6 PSMB5 PSMC1 PTGDR PTGES PTGS2 PTHLH PTPRG PTRH2 PUF60 PUM2 RAB34 RAB9A RABL6 RAD21 RAI14 RASL11A RBBP6 RCAN1 RDH10 REX1BD RGS2 RNASEK RND3 RNF19A RNH1 ROCK2 RPL28 RPS3 RPS6KA2 RSAD2 S100A16 S100A2 S100A4 S100A8 SCARB1 SCG5 SCRG1 SERPINB6 SERPINE1 SERTAD4 SF3A1 SF3A2 SFRP2 SGCA SH3BP5L SHISA2 SHOC2 SIGMAR1 SIX1 SLC1A1 SLC1A4 SLC20A1 SLC2A1 SLC35F1 SLC38A5 SLC39A14 SLK SMC6 SNAI1 SNAI2 SNRPC SORBS2 SP3 SPARC SPC24 SPTLC3 SRF SRM SRP68 SRSF7 STARD13 STC2 STK38L STUB1 STXBP6 SUZ12 SVEP1 SYNC SYNE2 TBCB TCF25 TCF4 TCF7L1 TF TFPI2 TFRC TGFBR2 TGFBR3 THBS1 THBS2 THOC7 TIMM50 TIMM8B TKT TLN1 TM4SF1 TM4SF18 TMEM106C TMEM183A TMEM223 TMEM47 TNFSF10 TOB1 TPI1 TPM1 TPM2 TPM4 TPT1 TRADD TRAPPC5 TRIB2 TSC22D3 TSLIG3A TSPAN13 TSTD1 TUBA1C TUBB TXN TXNIP UBE2V1 UBL7 UBXN1 UGDH UQCR10 UQCRC1 VAMP5 VCAN VCL VEGFA VGLL4 VPS72 WDR1 WDR74 WDR83OS XG YWHAB ZFAND2A ZFP36 ZFP36L2 ZFPL1 ZMYND8 ZNF703 ZNHIT2 ZNRD2 ZYX

Column: ppat.1008660.s008.xlsx-Feuil1-S3_Table
Caption: of these two differential expression analyses are presented in S2 Table (experiment 1) and **S3 Table**  List of genes 130 genes commonly regulated in bystander versus infected cells in the two experiments.(XLSX)  Click here for additional data file
Genes (137): ABLIM1 ADM ALAS1 ANKRD1 AP2B1 APOE BARD1 BAZ1A BCAR3 BCL2L14 BHLHE40 BRCA2 BRD9 BTBD3 CALHM6 CCN1 CCNG2 CD70 CDKN2C CKB CLCF1 CLDN1 CLSPN CLU COL1A1 COXFA4L3 CSF2 CYP1B1 DDIT4 DDX18 DNAJC1 DNM3 DSP DUSP1 DUSP2 DUSP4 DYNC1I2 EDN1 EIF3J ESM1 ETHE1 ETS1 EXOC1 FERMT2 FLNB FNBP1 FOS GADD45B GAPDH GNG11 GNG5 HADH HELLS HERPUD1 HNRNPM HSD11B1 IFRD1 ILF3 INHBA INSIG1 ISG20 ITGB3 JAG1 KRT80 LARP7 LIF LRIF1 LRRC8C MAP1B MCM2 MCM5 MECP2 METAP2 MIGA1 MMP13 MMP9 MSC NDRG1 NDUFAF2 NF2 NFKBIA NFKBIB NIPAL1 NME1 NMT1 NOP56 NOP58 NUAK1 NUBP1 NUCLEOLIN ODC1 PDGFB PLAU PLAUR PNRC1 PRDX6 PRP4K PSMC1 PTGS2 PXDC1 RAI14 RFC1 RGS2 RPL18A RSRC1 S100A4 SACK1A SAT1 SERF2 SERPINE1 SKIL SLC13A4 SLC41A1 SLC4A7 SNRNP27 ST13 TARS1 TBC1D20 TENT5A TF TFPI2 TGFBR2 TMCO1 TMEFF2 TOP2A TRA2B TRIP12 TSPO TTF1 TUBD1 UGCG UHRF1 VEGFA WDR43 WDR70 WIPI1 ZFP36L2

Column: ppat.1008660.s008.xlsx-Feuil1-Unnamed_4
Genes (303): ACLY ACTB ACTN1 ADAM19 ADAMTS1 ADM ADRM1 AKT1S1 ALAS1 AMOTL2 ANKRD1 ANKRD17 ANKRD54 APOE ATF4 ATOSB ATP6V1B2 AURKB BACH1 BCAR1 BGN BHLHE40 BNC1 BRD2 BTBD3 C10orf90 C11orf24 C1orf198 C1orf52 C2orf68 CA2 CALD1 CAPNS1 CASC3 CASTOR1 CAVIN1 CAVIN3 CCDC80 CCN1 CCN2 CCT3 CD276 CDC34 CDC37 CDCA8 CDCP1 CDKN1A CEMIP2 CHAC1 CIB2 CKAP4 CKB CLIP2 CNN3 COL11A1 COL1A1 COL1A2 COL5A1 COL5A2 COLGALT1 CORO1C CSF2 CSRP1 CYP1B1 DAAM1 DAPK3 DBI DCTN4 DDIT4 DDX17 DKK1 DNAJB1 DPF2 DPP4 DPYSL3 DUSP1 DUSP2 DUSP4 DUSP6 DUSP7 DVL3 EDN1 EEF2 EFHD1 EFNB1 EHD4 ELK3 ELOC EMP3 ENPP1 ENTREP3 ENY2 ERAL1 ETHE1 FADS1 FBLIM1 FBXL12 FDFT1 FERMT1 FERMT2 FGL2 FN1 FNDC3A FOXP4 FSCN1 FSTL1 FTL FYN GADD45B GAS2L1 GATA3 GCSH GEM GFPT2 GIPC1 GLIS3 GMPPA GNAI2 GNG11 GOLPH3L GRINA H1-2 H2AC6 H4C1 H4C3 HAS2 HDGF HINT2 HNRNPUL1 HR HSPBP1 ICAM1 IFRD1 IGF2BP2 IGFBP7 ILK IMPDH1 INHBA INSIG1 IQCJ-SCHIP1 IRGQ ITGA5 ITGB3 JAG1 JOSD2 JPT1 KCTD10 KRT14 KRT17 KRT80 LAD1 LAMA3 LASP1 LDLR LGALS3 LIF LIMA1 LMNA LMO4 LOX LTBP1 LURAP1L LUZP1 LYPLA2 MAGED1 MAP1B MAP2K2 MAP7D1 MARK2 MCFD2 MMP13 MMP14 MMP9 MSC MT2A MYC MYH9 MYO1C NEDD9 NFIC NFKBIA NFKBIB NIPAL1 NKIRAS2 NKX2-5 NPEPPS NRM NRP2 NUAK1 NUCKS1 OAZ1 PALLD PAPSS2 PATL1 PBX1 PDE4B PDLIM4 PDLIM5 PEDS1 PES1 PHC2 PLAU PLAUR PLK2 PLOD2 PMEPA1 PPARD PPP1R10 PPP4R2 PRRX1 PTGIS PTGS2 PTK7 PTX3 PXN RAB34 RABL6 RBMS1 RGS2 RND3 RNPEPL1 RPS27A S100A16 SACK1A SACK1H SASH1 SCD SEC31A SEMA7A SERPINE1 SF3A1 SH3BP5L SH3GL1 SIN3B SIX1 SKI SLC20A1 SLC38A2 SLC6A6 SLC7A5 SMARCC1 SNAI1 SNAI2 SNX21 SOX9 SPATS2L SPHK2 SRF SRM SRRM2 SSBP1 ST6GALNAC4 STARD13 STAT3 STUB1 SUPT5H TADA3 TAS1R2 TBCB TCF25 TCF7L1 TEAD3 TES TFAP2A TFPI2 TGFB2 TGFBR2 THBS1 THOC7 TIMM8B TIMP1 TKT TMEM183A TNIP1 TNS4 TOP2A TPI1 TRIB1 TRIB2 TRIB3 TRIM4 TRIOBP TRIP13 TRIR TSC22D1 TSC22D3 TUBB2B UBL4A VCAN VEGFA VIM WDR1 WDR45B WDR83OS WIPI2 WNT5A YWHAH ZFP36 ZFP36L2 ZNF503 ZNF703 ZNFX1 ZYX

Column: ppat.1008660.s009.xlsx-Feuil1-S4_Table
Caption: the 130 genes commonly regulated are candidate genes with antiviral activities (complete list in **S4 Table**)  Breed, age and type of tissue used to extract low passage, primary cells.(XLSX)  Click here for additional data file
Genes (116): ACLY ACTB ACTN1 ADAM19 ADRM1 AKT1S1 ALAS1 AMOTL2 ATOSB BGN BHLHE40 BRD2 C10orf90 C1orf52 CALD1 CASTOR1 CAVIN1 CAVIN3 CCT3 CKAP4 CKB COL1A1 COL1A2 COL5A1 COL5A2 COLGALT1 CORO1C CSRP1 CYP1B1 DAPK3 DBI DDIT4 DPF2 DPP4 DPYSL3 DUSP1 EDN1 EMP3 ENTREP3 ERAL1 FADS1 FN1 FOXP4 FSTL1 GADD45B GMPPA GOLPH3L H1-2 HAS2 HDGF HINT2 HSPBP1 ICAM1 IFRD1 ILK IMPDH1 INHBA INSIG1 ITGA5 JOSD2 KCTD10 LMNA LTBP1 LYPLA2 MT2A MYC MYH9 MYO1C NEDD9 NFIC NFKBIB NIPAL1 NRP2 NUAK1 PALLD PDE4B PDLIM4 PES1 PLAU PLAUR PPP4R2 PTGS2 RAB34 RABL6 RGS2 RND3 S100A16 SERPINE1 SF3A1 SH3BP5L SLC20A1 SNAI1 SNAI2 SRF SRM STARD13 STUB1 TBCB TCF25 TCF7L1 TGFBR2 THBS1 THOC7 TIMM8B TKT TMEM183A TPI1 TRIB2 TSC22D3 VCAN VEGFA WDR1 WDR83OS ZFP36 ZNF703 ZYX
